Paper: PMC6492497
Source: Rummagene, which extracts columns of genes from supplementary tables. Genes are given as human symbols even where the study used another organism, and not in the table's order.

Column: Table_1.docx-0-Receptors_1
Caption: Gi/o-coupled GPCRs in 13 human tissues/regions was taken from the Human Protein Atlas (in **Supplementary Table S1**)  Click here for additional data file
Genes (76): MCHR1 LTB4R2 EDNRB GPR35 NPBWR2 C3 HCAR2 CCR7 S1PR2 HRH3 NPFFR1 F2RL3 S1PR1 FFAR3 CCR2 CX3CR1 SSTR3 FFAR2 S1PR3 LPAR2 ACKR3 CCR4 LPAR1 CCR6 OPRL1 CCR10 FPR1 CCR8 FPR2 CXCR2 NPY1R MTNR1B CXCR5 LPAR5 SUCNR1 CNR2 LTB4R CXCR6 P2RY12 SSTR2 NPY5R NPFFR2 SSTR1 OXT NPY2R SSTR4 CXCR4 HRH4 PTGER3 HCAR3 GPR84 P2RY14 CCR5 DIO2 CCR9 P2RY13 MTNR1A CNR1 DIO3 GALR2 NPBWR1 GPR18 CCR1 CCR3 CXCR3 NPY4R GALR1 S1PR5 SSTR5 CXCR1 LPAR3 XCR1 C5 S1PR4 APLNR GALR3
